Source: Rummagene, which extracts columns of genes from supplementary tables. Genes are given as human symbols even where the study used another organism, and not in the table's order.

Genes (2163): ZNF655, PSME3, SEMA4G, FBLIM1, POMZP3, BMP2, GRB10, PBK, IRAG2, MAFF, DQX1, SAR1B, RNASEH2B, SPMIP4, FASTKD4, APOLD1, MUC2, NECTIN3, ACAA1, EVI2B, KNL1, CEMIP, SLC29A1, E2F7, SMARCA4, MCM6, RAPGEFL1, B3GNT6, PDE5A, TLR3, GON7, KIFAP3, KLK10, IL1R2, CXCL16, MGAT4A, PSMA7, KIF2C, PPL, RFC3, RACGAP1, PAFAH2, GPR180, PHF13, ITM2C, PYY, ARMCX3, KIAA1549, ZDHHC2, SEMA6D, ADAMTS12, ZMYM5, RLIG1, ARL14, KIF16B, PAK1IP1, CTPS2, PLGRKT, DGKZ, IGFBP7, KDM2B, DDX27, LDLR, HEATR3, TXNIP, PABIR2, TPX2, E2F6, TTLL6, CHP1, NOC3L, PLTP, SLC11A2, S100A9, PEX11A, CPNE1, PALS1, USP11, RUBCNL, GINS1, ZMYND19, TRANK1, NEDD4, VAPA, FOXQ1, BYSL, ITM2A, IFITM1, CCDC86, ATF3, CFAP97, KHDRBS3, CTTNBP2, TSPAN1, NHEJ1, ARRDC4, DIO2, TPR, VAV3, KIF18A, LDLRAD3, ACOX1, MCAM, HRCT1, PROM2, PXMP2, CREBZF, TEX30, SLC44A1, GPD1L, PCK1, SLC30A4, NPRL3, CLDN7, CFH, SLC46A3, ZBTB18, CEACAM7, ASF1B, FAM89A, MTMR11, PGCKA1, SH3PXD2B, BMAL2, NUDT1, PHYKPL, CXXC5, CYSTM1, ASXL1, RHOBTB1, MUC5B, RBMS1, DHCR7, CCT3, JUN, TPD52L2, AK4, ITGB1BP1, KIAA1958, TOP1, MTHFD1L, TRAP1, TCF21, PRPF4, ACAT1, NOP14, UBE2C, HOMER1, CHLSN, ANKRD12, AEBP1, CTSK, SMPD3, GNPDA1, CXCL9, MYBL2, MTERF3, SLC16A9, MCL1, NCAPG, SULT1A1, ZG16, PARVB, TMOD3, LZTFL1, TRMT112, ZC3H12D, C1orf21, CMBL, NLN, DHRS9, PROCR, DMXL2, POLA1, CNPY3, TRIM29, OIP5, ARFGAP1, C2orf72, CAPN9, KBTBD6, GAS2, RRP12, SHMT2, EZH2, BHLHE40, ASB9, GNAQ, SLC35D1, PAXIP1, TTC17, SLC22A23, EIF4EBP1, UBQLN4, ADCY9, LY6G6D, DYRK2, NOP16, LYSET, ENTPD5, NOP56, B3GNT5, SDAD1, HS6ST2, CDC20, NRARP, GEM, ZNRF3, DBF4, BDH1, FRMD3, FXYD5, IRS2, NHERF4, COL10A1, FGFBP1, C4orf46, CORO2A, UQCC6, AQP8, SLCO2A1, GINS4, FEN1, KIF11, SHROOM3, CAMTA1, IMPA2, ASAP3, MIS18A, HPGD, PID1, TBC1D24, RHBDF2, AREG, TRRAP, EHHADH, ASCL2, PLD1, GTPBP4, PLA2G10, UBE2S, PDGFD, S100A14, ADH6, HGD, FANCI, SNAP23, PRKCB, CAD, DPYD, TMEM59, SULF1, MYO5B, PLEKHA2, CHD7, SDC3, PUS1, CXCL3, IER2, FCGR3B, FAM162A, MUC13, CKS2, GSDMB, CD164, GDPD2, RNF186, GPT2, ECT2, CES2, AHCTF1, SELENOP, ATP23, SDHD, MEX3D, MTUS1, SART3, AHCY, UNC5B, PIBF1, LITAF, CD81, SLC27A2, ZNF281, PNO1, DLGAP4, GZMA, FAR2, NUDT16, ACVR1C, MAPRE1, WDR3, P3H2, FERMT1, S100A8, THBS2, EDN3, MYL6B, RNF144A, SPTSSA, JADE3, PRPF6, SCARB1, LAMP2, UGT2A3, KLHL29, TMEM54, ACTN1, CIPC, UQCR10, RNF138, ANKRD16, THY1, RAB27B, LTBP3, DNAH14, SHCBP1, CRIP1, PLCD3, REG1A, GUCY1B1, TNFRSF10D, EPHX1, CLMN, OLFML2B, LRRC15, OSBPL1A, TESC, TIMP3, ASPH, PINK1, CENPE, TRIM28, RBM12, SLC2A12, PLAGL2, CDC25C, LAPTM4B, HK2, LAGE3, CSGALNACT1, SCARB2, PRRX1, KLF13, PTGER4, LSM7, SLC22A5, XPO5, LPCAT4, RNF114, CXCL11, MT1F, EPDR1, PLCE1, GAREM1, FIGNL1, SLC39A10, GSTZ1, LPCAT1, VILL, ENDOD1, FOXA2, ADISSP, GNG2, NEK2, IL18, ZNF593, PDCD4, JUNB, CFI, CSNK2A2, HJURP, EXOSC2, SLC35A3, SPON2, CENPA, ETS2, KRT19, SLAMF7, ABHD3, MBTPS2, LRRC1, MCOLN2, EXO1, TBC1D16, ATP6V1D, CYP39A1, GSTM4, PFDN4, SLC2A3, HTRA1, A1CF, EGFL6, RGS16, IQGAP2, SYTL2, CDC25B, CDHR2, GARS1, RPAP3, RBM28, EPSTI1, NUP62CL, PRKAR2B, CDCA7, ABCD3, JCHAIN, SLC3A2, STX16, TXLNG, ACADM, EEF1E1, GSKIP, PIGU, EIF2S2, PREP, TRAF5, BOP1, CCNB1, PDRG1, DLGAP5, RSRP1, TCOF1, NEDD9, ADNP, ENPP3, PSME4, SDHB, SCYL2, QPRT, STX3, TBXAS1, NUP210, BID, CLN8, GCSH, LDHB, GALNT12, TOP2A, LSM5, TGIF2, SLC36A1, TMEM140, RFK, PURB, PRRC2B, WNT5A, INTS6L, PIP5K1B, BTBD3, HOOK3, NDN, PAPSS2, FAM217B, PHKA1, SLC1A4, ETFA, NMU, HADHB, UTP14A, RLIM, NXT1, S100A2, DOCK11, ZFP90, PLXNA2, GDE1, FRMD4B, MARCKS, SIM2, ACKR3, FKBP1B, SOX4, RP9, C1orf115, EZR, CHEK1, CMTM7, PPP2R3A, ZDHHC9, WEE1, COQ4, APOBEC3B, BAG2, SLC67A1, CALML4, PODXL, LIMA1, SCD, PRR5L, MAP2K6, TWNK, FOS, NEMP1, C1GALT1, PPRC1, NKD1, LCN2, POP1, RNF125, TSPAN5, ZNF697, PSD3, ODC1, SSBP4, NELFCD, MYH11, PLPP1, CDC42, PROSER1, PGAP4, SLC52A2, SIDT2, RRP9, HHLA2, BOD1L1, RAD18, C9orf152, RCL1, SULT1C2, SLC4A2, RBCK1, FIBIN, CLIC5, ACADS, KRT20, EPB41L4B, CDC27, NT5DC2, THOC2, SUV39H2, TMEM68, NEK6, OAS1, CEP72, LARP6, SNRPB, SYNPO2, SLC25A20, NIBAN1, RGS3, FUCA1, ACD, PPP1R15A, ACADVL, MAGOHB, DPP4, CTPS1, DNASE1L3, TPD52, ETFDH, PDK4, CCL28, NUSAP1, EEA1, SLC35G1, PUS7, MRPL35, CBFB, PAICS, TIPIN, TNFAIP6, ANTXR2, RIMS3, FNDC1, CARD16, ADAMDEC1, AURKB, LYN, FCGBP, NQO2, CADPS, EMP1, CAMSAP2, KLF4, DTL, POU2AF1, LAS1L, CCL24, DUS3L, PPARG, MAD2L2, ATP6V0D1, SRI, TRIB3, CHST5, CDK12, MAN1A1, MGST1, PPP1R36, SOSTDC1, NHS, ILF3, VCAN, PLAC8, CKMT2, IFRD2, GRAMD2A, BLNK, POT1, KLF11, GLS, NPM1, BRCA2, TNFSF10, GULP1, PFKFB2, DRAM1, CLDN1, CD177, SOWAHA, CCNE1, NTMT1, MAOA, CEP57, ARHGAP42, LRRC31, ZBTB7C, RPF2, S100A4, CRACD, F2RL1, LRRFIP2, NCR3LG1, MGST3, NXPE1, PLEKHB1, CD48, ASPM, EPHB2, TLCD4, SULT1B1, AKR1C3, TCF7L2, FBXO5, CDHR5, NSDHL, TMEM97, HES6, CBX2, SERPINB5, ARHGAP44, PDS5B, S100A11, PLK1, PARPBP, POFUT1, JPH1, SERPINE2, SFRP2, PLEKHH1, PPM1A, C19orf33, PABPC1L, P2RX4, COMT, RPL22L1, BRIP1, ORC6, TNFRSF12A, POLR1C, EHF, MT1X, TEAD4, SQOR, PAG1, TMEM37, GFUS, RSBN1L, FANCD2, SAMD9, NAA25, CDC45, TSPAN3, ANP32E, CDK13, NHERF1, CDH1, KICS2, SHLD1, IRAK2, GALNT5, CYP4F12, TRMT2B, TMEM63A, CXCL1, CDKN2B, DKC1, TIMP1, NAA20, IVNS1ABP, STRADB, ADAMTS1, MMP12, FAM216A, MYLK, FAM110C, CDS1, HILPDA, AOC1, CFB, COL4A1, UCHL3, PLAAT3, LIMS1, SF3B3, RIGI, MPZL2, NDRG2, EDNRB, PATZ1, SMPDL3A, CETN2, FABP6, GLTP, E2F3, GNL3L, WDR72, TAF1B, CDH11, HELLS, COL1A2, CPAP, MACC1, PTGR3, NAA10, DDIAS, COL5A1, NT5C3B, ANTXR1, FYB1, ADA, KIAA0930, SERPINH1, MRPS17, NDRG1, DNA2, SSRP1, LONP1, CCSER2, PRAC1, CCNYL1, DOCK5, H2AX, SPIN3, EXOSC3, DGLUCY, DENND1B, CHTF18, STC2, MFAP3L, SGPP2, MANEAL, CD79A, DDX28, BBLN, UBA2, RBKS, MTDH, LRP11, FAM3D, CASD1, CYP3A5, GPCPD1, COXFA4L3, KLRB1, NAT10, DCAF16, DCLRE1B, HENMT1, ATP2A3, LIPG, CYCS, BRIX1, STMN1, NOLC1, CAMK1D, LXN, ANOS1, CKB, TTC22, ATP11A, PRMT3, INSIG1, PM20D2, PGGT1B, MXD1, SGK2, OTUD6B, DENND5A, PIERCE2, RIOX2, IMMP2L, SUGCT, ZNF239, SLC60A1, SSBP2, SGO2, HSF2, HBB, MEST, BIRC3, LIG1, MELK, TEP1, CYBRD1, FOXA1, SCNN1A, MFAP2, MRPL17, VSIG2, BPNT1, ASNS, HSD11B2, GALNT11, AARS1, KIF15, ADAMTS2, NEURL1B, PTK7, NOD2, ZYX, CIBAR1, LGALS2, MYRIP, ERP27, FN1, RAP1A, AHNAK, DNAJC6, RAD54L, CKAP2, RFC4, CACNA1D, PARM1, AMMECR1, CCL5, CDADC1, AGR3, LMNB1, ROBO1, VDR, FZD3, TSR1, KRT80, WSB2, TAOK1, NANP, GNL3, SGPP1, COL11A1, NHSL1, MRTO4, SPTBN2, DDX21, SLC25A15, CTH, ALDH3A2, ZC3H12C, POLR2D, TNFSF15, CBX3, DNAAF5, JAG2, TRAK2, SPINT1, OPN3, KLF9, MASTL, SLC7A11, CCN2, TMC4, CASP5, DACH1, HSPH1, IL6R, GRHL1, FRZB, MAP3K20, BTNL3, TMCC3, PRR11, XPNPEP3, RPL37A, CEP70, SLC9A7, COL5A2, MOGAT2, RBM26, SOCS3, TRIM31, ZNF200, HADHA, UTP25, MMP7, GPX3, GPALPP1, F2R, MZB1, CDCA2, C1orf210, AKR1B10, UHRF1, GRAMD1A, RBBP6, SMPDL3B, HMOX1, NR4A2, ANO10, TRPM4, GABRE, PBLD, CFD, MYO1A, AJUBA, LAMA3, IFIT2, ABHD6, GPSM2, ACOT9, MARCHF3, FABP1, TUBB, BCL2L15, SPPL2A, NUP155, CLCA1, LRCH1, IFT56, RCAN1, AP1S2, NOL9, PEA15, NAA16, MAPK6, IL10RB, BEX4, CAMK2N1, PDE8A, DDX60, POLR1G, CEACAM1, IL1R1, POLR1D, NCAPD3, SESN1, HLA-DQA1, CSTF1, CD55, VAMP8, COL17A1, ALCAM, GALNT6, BOK, BCAS1, CRTAP, NUP58, EDIL3, KPNA2, MIER3, TJP3, NIFK, CDC42EP5, FARP1, TSHZ1, TKT, SMYD3, PFKFB3, KCTD12, MKI67, PPFIA1, SACK1D, ST6GALNAC6, SKA3, EBNA1BP2, AMOTL2, NAA15, PRMT1, SYNCRIP, GGCT, TAF4, WWOX, NOTCH3, HIGD1A, KIAA0513, SOCS2, SUV39H1, RETREG1, PRPS1, CAMSAP1, SMARCC1, TDO2, PHLPP2, IGSF3, PUM3, ABI3BP, S100P, ACTR3B, SLC19A2, NOM1, CMSS1, TP53INP2, HOXA5, MPPE1, ARRB1, SSX2IP, WDR1, PLAU, PHLDA2, PIGR, HMGB1, NOSTRIN, HSD17B11, SLC35B3, BEST2, SPIN4, UTP4, AQP7, MT1E, SLC38A7, CCNA2, TTK, RAB23, DCAF13, EXOSC7, MEF2C, GZF1, MCM2, ADGRG1, THEM6, WNK1, POU2AF3, SPARCL1, RHBDL2, CHI3L1, PRRG4, TEF, MAP7D2, LYPD8, CDC42SE2, ACLY, URB2, AHCYL2, ISLR, RNASEH1, NEBL, SMIM31, GZMB, RNASEH2A, H2BC5, SET, GEMIN5, CLIP1, SAMHD1, CEP55, CRYBG1, TEX10, MRE11, NCOA7, CKAP2L, CCDC85B, RIF1, EDNRA, MTG2, PLAT, TGFA, KIF3A, CSGALNACT2, RBM47, HM13, RRS1, FZD6, PRKDC, ZNF367, CTSV, CNNM4, METAP2, TNFRSF10A, LMNB2, PANX1, CXCL5, ABCB1, TMPRSS2, DTD1, ABHD17C, PTP4A3, NLE1, PLXNA1, RAD54B, H2AC6, CENPH, DHRS1, LZTS3, APOBR, CD163L1, PLAAT2, KIRREL1, ARMC10, SNX24, VPS35L, LUC7L2, SNRPA, AGT, UCKL1, SKAP2, POF1B, TMT1A, ARHGAP15, PJA1, DARS1, GNA13, TGDS, VSIG10, TPM4, MBNL3, TP53INP1, DUOX2, EGLN1, SEMA6A, TMEFF2, CYTIP, MMP3, KCTD1, TFCP2L1, CLCN5, TNS4, UGGT2, TACC3, SMIM14, GSR, AUH, TRIM25, CENPN, SNX10, PRIM1, BUB1, SLC41A2, COPRS, FBXO8, SECTM1, VPS26C, FBL, SLC1A1, WDR4, ANK3, SRPRB, C6orf136, CD14, PALD1, NTAQ1, SRPX, ETHE1, RAD23A, EGLN3, PTPRR, CEBPB, TMEM185B, CIT, PNPT1, CCL20, XK, CCSAP, SLC7A5, DNAJC2, CTNNA1, GNA11, KBTBD2, MT2A, PTN, RBPMS, ZC3HAV1L, CAPN2, ANPEP, SLC35B2, GNG4, CPM, LYRM4, RFC5, STPG1, ARL13B, SIRAL1, IARS1, SMIM13, ADRA2A, G6PD, PSMG4, GART, C2, PTP4A1, FKBP11, RHOB, CTNNBL1, RPS24, VSNL1, PFDN2, CXCL13, WDR77, B3GALT5, TTI1, VSIR, HECTD3, ENAH, HOXB13, STX19, IRF6, FGFR4, TIMELESS, GBP3, DNMT1, GTF3A, GRIN2D, PRKACB, MND1, PLEKHG4, FAR1, VWA5A, C5orf34, GPA33, STC1, GSN, ANXA3, SFRP4, RCN1, SERPINE1, CLRN3, FNIP2, SH3BGRL2, SCARA5, CHFR, PPP1R14B, LRRC8E, PTGES, WDR90, SPARC, PDE7A, H1-2, BDH2, CES3, CD2AP, TNFRSF11A, TMEM131, TAF4B, GPR143, TENT5A, ISG20, PTTG1, FGD4, NCAPH, GMFB, SLC7A6, PDCD2L, TGS1, GBA2, NNMT, TP53I3, EHBP1, POGK, TET2, POGLUT2, ANLN, CEP41, KIF14, IRAK1BP1, CAPN5, WDR74, PMAIP1, TST, SOCS6, DPEP1, KCNMA1, QPCT, PTPRG, PKP4, SF3A2, AASDHPPT, ZFP36L1, PLS3, BNIP3, EIF5B, SQLE, CAB39, STEEP1, FGL2, MCM10, SLC7A1, OCLN, CRYZL1, HACD3, TOP1MT, STYK1, XDH, RASSF10, PTGR1, ITGB8, ODF2, TLCD3A, AGR2, GUCY1A1, TGFBR1, CENPL, PRSS33, CGN, FOXM1, SCP2, KAT2B, CTSH, GAB1, EPHA2, CCNE2, HMGCS2, TUBGCP3, RCSD1, MAP4K4, OGFOD1, NAAA, ZNF777, WDR54, PGM2L1, RTKN, PDE9A, AMIGO2, NIPAL1, CTSE, SMPD1, TULP3, GLIPR2, PAFAH1B3, MRGBP, PACSIN2, KLHL7, MFSD12, GDPD3, PTPN11, PAFAH1B1, DDX10, CASP1, SLC17A4, LPCAT2, SGK1, FTSJ1, FMO4, BUB1B, RAE1, SLC26A2, SIAE, MRPS23, WASL, RARRES1, SAP30, DNTTIP1, ECI2, BHLHE41, DIMT1, LY6E, ISG20L2, SIDT1, MARCHF8, CDKN1A, ETV4, FTH1, TP53RK, SPC25, CCT6A, RCBTB1, PRDX6, PRDX4, ZNF503, ABI2, PPP2CB, PAQR4, PCSK9, TFDP1, NUFIP1, ALKBH2, POLD4, MARS1, YAE1, CAB39L, PPP1R14D, TRPM6, DIS3, DIAPH3, KIF18B, PLCB1, CALU, NDUFAF2, MZT1, HIP1, OSBPL8, S100A6, PDE3A, SCRN1, TULP4, RFWD3, KCTD9, PPP1CB, TMEM9, PPM1H, CASP7, CBX4, NME7, EIF3B, CDK2, ARID3A, GEMIN6, NFE2L3, NEO1, ACACB, TMEM171, AKR1C2, GRINA, RNF11, SLC51B, CALCOCO2, KBTBD11, LRRC19, CTHRC1, PPAT, DNMT3B, CGAS, GJB2, MSX1, CPSF3, PLCG2, NUDCD1, DONSON, AHNAK2, GDF15, FILIP1L, UTP20, PPT1, NIT2, LEF1, MBNL1, IL17RD, UBE2T, WDR35, BCL2L12, XPOT, ENPP2, CDK1, ACO2, FGFR2, LIPH, RPS27L, STMN3, MYZAP, SEC63, MGA, DTYMK, HSBP1L1, WDR12, SCLY, CDCA3, MATN2, UTP23, AP5M1, BCAR3, SYNPO, MTA1, ABCC3, KCNJ2, SNTB1, TSEN15, CCT2, IFITM2, CTSS, CCNB1IP1, METTL8, MIER1, RAB31, PHYH, SLC26A3, CAMK2D, CA12, NOB1, RAD51AP1, DEPDC1B, DGKA, SLC17A9, CXCL2, SPON1, AXIN2, TMEM237, GHITM, RFXAP, FCHO2, AKAP19, SKP2, AMN, ZZEF1, F2RL2, CHEK2, SFXN1, NBN, RUVBL1, PITPNM3, KIZ, TUBAL3, NUP62, SH3KBP1, PHF10, LHFPL2, TMEM41A, RBMX2, FIRRM, RAB11FIP2, CENPF, FGGY, SINHCAF, AMPD2, DUSP10, VARS1, GOT1, MCM4, CCND1, APPL2, PCID2, PPARD, VMA21, ITLN1, AKAP9, IER3, AKR7A3, SSB, PHF19, PDGFRA, HS2ST1, EGR1, SAMD13, PAQR8, POLR1F, MOCS1, MARVELD3, CDK6, SELENBP1, PTPRF, CENPI, MSI2, CHD4, PPARGC1A, UEVLD, RAB27A, RCAN2, C3orf70, MELTF, ARHGEF37, TRMT1, NOP2, CDC50A, TOX, PLS1, NFAT5, EXOSC4, FH, CIDEB, KIF4A, NR5A2, BTNL8, SLC38A5, IPO5, SLC39A6, MYH10, DDX39A, BCAT1, FLVCR1, TMEM158, BCL2L11, POLE2, RBL1, EIF4E3, PLEKHA8, KITLG, SLCO4A1, COL1A1, CIDEC, STX12, MS4A8, ZNF514, CD52, FAS, SLC9A2, NCAPG2, SNRPE, TMCC1, PTPN21, COL6A3, NTM, MBOAT1, EREG, MAP4, TUBA4A, METTL26, DCUN1D5, SH3BP4, EIF5A2, ATRX, DDIT4, LPGAT1, MPI, HNF4G, RRP15, B3GALT6, AUNIP, NUDT12, TMEM231, ACVRL1, MYO15B, FADS1, MMP11, NT5E, PIEZO1, SLC35D3, SMIM24, AQP11, MPEG1, ZCCHC10, XPO4, MTFR2, TMEM45B, MUC4, ISX, CKAP5, RELL1, RAB29, GNAI1, GGT6, EIF3E, MAGI3, SMC3, FBXO45, SACK1H, LPAR1, MORC2, PPARGC1B, BARD1, TRIP6, CCNDBP1, UGP2, SPINK5, MUC12, GNE, IFITM3, MCM8, C11orf86, IRAK1, NEDD4L, POLR1B, SLC2A4RG, CDH3, RRM2, DSCC1, PGM1, RRP1B, EP400, MXRA7, UBXN7, HNRNPDL, GPATCH4, GLRX, LMBR1, NPM3, RNASE1, GAL, CD24, SLC6A6, CLYBL, CDKN3, IL1RN, HMMR, RHOF, FAM107B, SPDL1, CXCL8, MAD2L1, KCNE3, IDH3A, ASAP1, PLEKHA7, FMO5, ST6GALNAC1, IMPA1, USP36, GDA, SNRPF, PSEN1, COL8A1, RNF183, ME2, DSN1, STAT1, PMEPA1, ABHD5, THRB, BCOR, C4orf33, DDX56, TINAG, HEPACAM2, ZNF575, ICAM1, CDC50B, NUCKS1, SMAD9, BRD4, ELMO2, DDX60L, RUVBL2, GRPEL2, MIMS2, CFAP263, NR3C1, PACC1, GPR157, MTM1, LGR5, SRPX2, PLAAT4, IPO4, TBC1D9, HSD17B2, ZWILCH, NCK1, ADCY3, INTS13, UGT2B28, POLB, PHF20, B3GNT7, PALB2, CCN1, SAPCD2, STK17B, C3orf85, ERCC6L, KRCC1, FMNL2, EAPP, WNT2, KLF7, FKBP14, NDE1, NAMPT, TAF1D, EXPH5, BSG, CROT, NUP35, PKIB, AKAP7, HSPD1, CLDN23, MDC1, TRIM59, PJA2, TMEM135, AURKA, ENC1, EPHB3, DHRS11, WDR7, ITPKA, MORC4, SLC35A1, LGALS4, PHLDA1, ELOVL6, REEP3, MT1G, GDPD5, CCDC68, TIMM50, LRP8, MALL, TOMM34, GRK3, FAM8A1, ZNF275, SLCO3A1, ETNK1, GPRIN2, MEP1A, CPEB2, FBXO32, EXOSC5, ZNF107, SPICE1, TMPRSS3, ATR, PPIL1, ZNF738, TCFL5, PLCB4, CHP2, CDC6, GLA, CD44, EVA1A, SLC5A1, CCDC22, ANKRD9, TRAF3IP2, RANBP1, KIF20A, TTPAL, CDA, TMEM238L, YTHDF1, MSANTD3, LARP1, FAM120AOS, PTPRC, EVI2A, SKIL, ALDH1A1, MSH6, CCDC59, COL12A1, VPS4B, RELCH, SLC12A8, RBP4, PADI2, BKGD, ERBIN, STAP2, EPAS1, PAQR5, PHF20L1, IQGAP3, ANKRD40CL, RNF43, TM9SF4, NCAPD2, DNAJC10, CDK4, ACSL6, TMTC4, HMGA1, SMIM5, ACSF2, ZNF121, SMCHD1, DENND2A, NME1, TRIP13, ERLN, RHEB, G0S2, PSPC1, AGO2, FZD5, MMP1, SSBP1, CHSY1, TMEM9B, MID1IP1, HBEGF, CDCA5, TEAD1, TENT5C, SECISBP2L, SIPA1L2, HAUS2, TSPAN7, OSBPL3, NIPBL, KIF13B, KCTD20, PHGDH, BTF3L4, LGALS8, OASL, SLC2A13, BCKDHB, INHBA, CLIC6, LRRC75A, DPH6, C2CD4A, MYO1D, TCEAL4, KCNMB4, SETD9, CDCA4, MET, HEATR5A, PRC1, CXCL10, POLR1E, SLC22A4, FSTL1, RHOU, EHMT2, CDC25A, IL6ST, ESF1, COL9A3, TACSTD2, TDP2, SPOCK1, ABCC1, DPY19L1, ABCA5, TRPA1, BIRC5, SOX9, AGL, SLC44A4, OBI1, CALD1, MMP14, CEL, RIOK3, FOXP2, SUCLG2, APCDD1, PTPRH, SPP1, ACAA2, TGFBI, DCBLD2, SYTL4, ATP8A1, EIF4G1, KIT, PSMG1, MYORG, UTP18, PDP1, TLCD2, STXBP1, USP53, FAP, NUP205, ELL3, RPN2, RAD51C, HYCC2, SH3RF2, NAP1L1, TCEA3, ATIC, NKRF, PLOD2, TDRKH, TUBG1, PLCL2, ATAD2, KLF3, GPR15LG, CITED2, PLCD1, KMT2A, CA4, E2F5, LOXL1, HADH, SOS2, IGK, ZSWIM6, SLC3A1, VEGFA, HAUS7, EPHX4, PLOD3, IPO7, AOC3, MT1H, HIBCH, COL27A1, NOP58, SULT1A2, IPO9, PKP2, RANGAP1, ABCE1, EPHX2, STIL, MACIR, COLEC12, IFI6, TGM2, PSPH, BRCA1, RHOQ, STK3, DUS4L, NETO2, NAT2, HAUS6, RAB15, REEP1, LYAR, CMTM8, POLD2, ACSM3, SRM, PSAT1, PDK3, UGDH, CEP83, RNASEL, PDE4D, SLC17A5, CCNG2, USP31, PROX1, JARID2, SH3RF1, ANO6, SLC16A4, ATP8B1, BBX, C1orf198, ELOVL5, SLC22A3, UBAP2L, TRMT6, FRYL, NAPEPLD, NUF2, MTHFD2, UNC5CL, ATG4A, MXI1, NXPE4, MIF, ACTR5, GRAMD2B, ATOSA, PXYLP1, RGS1, NAT1, KIF23, CA1, DEFB1, TFAM, SFXN3, RSAD2, GTF2IRD1, KRT23, PRPF40A, ADIRF, MSH2, CST1, ATP2B1, RMDN2, LEAP2, GID8, MAF, KDELR3, MTARC2, TPD52L1, RAVER2, PLA2G2A, REEP6, SYTL5, GRAMD1C, GINS2, GCNT3, PLSCR4, ITGA2, FBRSL1, PTPN14, CA7, SLC16A1, MOB3B, EXOSC8, SLC25A34, PEX26, CLDN2, PDPN, RSRC1, NUDT6, ALDH6A1, BGN, WFS1, CPT1A, MCM3, CPT2, ZFP3, FXYD3, MTCL1, TAMM41, ACSL4, HPSE, ADTRP, MGLL, ENOX2, RASEF, SESTD1, BLM, ADH1C, VIPR1, FHL1, RNF24, RPP40, GPC4, GALNT1, PEDS1, ACADSB, GTSE1, AKR1C1, UBFD1, HEATR1, DUSP14, CHN1, RIIAD1, RIPK2, MEGF6, BACE2, BRD3OS, CENPW, PRRC2C, ADRM1, PIGZ, FASN, APC, GOLM1, ZNF280B, SCML1, IGFBP5, MYC, YTHDF3, MCM7, SLC25A32, PANK3, WDR43, MPC1, SLC5A6, DSC2, BBIP1, RETSAT, NR3C2, FJX1, LPIN1, CA2, DGAT2, TIPE1, FLVCR2, ZFTA, CYP2C18, HSP90AB1, CSE1L, LGR4, NCOA4, TEAD2, SORD, SLC12A2, CYP3A4, CHD6, MT1HL1, GMPS, MAGED2, PCMTD2, RASSF6, GNG12, FBN1, AZGP1, LOXL2, SPRY4, GPX8
Column: 41598_2023_50230_MOESM1_ESM.xlsx-Supplementary_Table_7-Unnamed_1
Caption: value of an adjusted p value < 0.05 and a |log2 fold change (L2FC)|> **1**  Supplementary Information

Genes (1282): TRIM36, CDC6, GEMIN4, ACTA2, MS4A12, CNTN3, PRIMA1, HENMT1, IKZF1, ADGRL3, RHOBTB3, KIF16B, SLC41A2, MSH6, RFC4, CDK1, IL2RG, MTM1, TFPI, ATP11A, DPEP1, MYO1A, CHST15, RASSF2, AKAP19, ARMCX1, TGFBI, PRNP, DPP4, NR3C1, TACC3, TNS4, HYAL1, SEMA6A, TIGD2, PNO1, CEMIP, ALDH3A1, GINS1, CSGALNACT1, ENPP5, HILPDA, TNFRSF11B, TUBG1, MKI67, FXYD3, FBXO32, CCL5, UGT2A3, CARD6, SLC6A14, PRKAR2B, GGH, PACC1, SFR1, HPGD, CDCA5, SPINK2, TMEM220, TIAM1, SCIN, UBE2T, POU2AF1, KLHL7, TP53INP2, CSF2RB, RNASEH2A, AADAT, TPD52L1, GNB4, WDR4, RETNLB, ITM2A, TSPAN5, POLR1B, COLEC12, RCAN2, CPQ, HOXB6, AURKB, TMEM107, PEX26, RGMA, FOXF2, EPDR1, SCARA5, SLIT2, ACKR1, BARD1, CPM, MIER3, FHL2, MRE11, MT1H, DLGAP5, TMEM59, ID1, COL15A1, EPHB2, NUP62CL, CDC7, SLX4IP, NDN, AKAP9, ITGA2, SLC16A9, C1QA, AMN, UHRF1, PBK, FHL1, TLR4, PDE9A, CXCL8, EPB41L2, LIX1L, SGK1, MRPL50, PTP4A3, TMEM72, NHERF1, APOE, CD44, AZGP1, TIMP1, CLDN8, ASF1B, IFITM1, HES6, ABCA8, NEDD4L, XPOT, BRIP1, ZNF518B, UTP25, LYZ, VSIG4, DUOXA2, NAAA, FGGY, FCMR, DTYMK, CALD1, ALCAM, CCL19, SLC22A4, COL6A2, CCL21, DTL, NBEAL1, DPH6, DHRS11, WARS2, APBB1IP, AHCYL2, CKAP2, EFCAB11, KCTD20, GSTP1, MT1F, CCL18, MAGEH1, SMOC2, GIMAP6, NOC3L, FUT8, QKI, SLC26A3, NUF2, LPAR1, NFXL1, SLC39A10, SGK2, ABCB1, SERPINB5, RSAD2, B3GALT6, EPB41L3, SDR16C5, NMU, PLCB4, CNRIP1, RPP40, DSCC1, NKX2-3, STMN2, SLC60A1, SPAG5, LCN2, DPCD, BUB1, EMP1, C1orf21, SORD, PHLDA1, TMEM200A, GUCY1A1, DOCK2, ZNF91, NCOA7, ANLN, KIF9, KLK11, FXYD6, SSX2IP, NBEAL2, KIF2C, EPB41L4A, PUS7, MSLN, CENPA, CCT6A, CLIC2, CENPU, SLC25A34, OPN3, CDCA3, FXN, SOX4, DEFA5, RDX, A1CF, ATOH8, PLPP1, SCD, RETSAT, QTGAL, MGAT4A, GPAT3, FAM241A, HJURP, MZT1, GHR, ASRGL1, ANPEP, HMMR, NEK6, AKAP12, FN1, SLC6A19, SLC17A4, EVL, PRMT3, MS4A7, LMOD1, TK1, CD79A, PLXNC1, XPNPEP3, TRMT5, FOXQ1, RND3, HEPACAM2, SPDL1, SPARCL1, MRAP2, C1QB, IGH, SRD5A3, KCNK5, RBMS1, CCNE2, TMEM185B, GRM8, ADORA3, JAM2, CD55, MSRB3, CD177, RBBP8, B3GNT7, TUBAL3, KRT20, CDC45, LYPD8, CCND2, MAP3K20, FERMT2, RNF125, MT2A, RAB37, EVI2B, TLR3, COL14A1, TKT, SLC39A6, NOP56, NPDC1, PAG1, POMZP3, B3GALT5, CDKL1, SERPINB1, GPC6, ARHGAP42, GLDN, H2BC5, IPO4, S100A10, CES2, CSE1L, DRAM1, NIBAN1, SPC25, PTPRH, VRK1, PIGZ, AGT, GDF15, TACSTD2, TIMELESS, PTTG1, MTHFD1L, C4orf46, RFC3, PIMREG, MRPL17, MYORG, FAM107B, MAB21L2, ZC3H12A, APOBEC1, ABCE1, SLC20A1, KLK12, ZC3HAV1L, IL20RA, C2CD4A, ZWILCH, SORBS1, DPYD, BMP5, PLPP3, CHRM3, KLHL29, AMPD1, SLC51B, PTPRC, CDCA2, EVI2A, BYSL, GRAMD2B, TRIP13, SELENOP, TM4SF1, DIAPH3, CTPS1, TM6SF2, LYAR, LIPG, VANGL1, DUOX2, MTHFD1, PPAT, TPGS2, PCK1, SKIL, CHRNA3, SKAP2, CDH3, TINAG, HLA-DOA, RHOH, MAFB, PFN2, ATP2B1, IGFBP3, MSI2, SPINK5, ZZEF1, MS4A8, IGSF9, CXCL3, CDHR5, RTKN, RUVBL1, TEX11, CSRP2, TBC1D16, NDC1, HLA-DQB1, NAA15, ABHD2, FOLR2, CD2, MTHFD2, KNL1, CPED1, ANXA1, GDPD3, SST, PLCE1, AKT3, PDGFRA, TBX3, SCGB2A1, FCGR2B, PHF19, CD36, PGAP1, S100A8, HHLA2, TRMT1, PAQR5, MITF, CENPN, REPS2, NOB1, AP2B1, PLN, PROX1, SLC30A10, CDK4, CYP39A1, ADH1C, MBNL1, DCN, OSBPL3, ZNF593, DCUN1D5, PLCG2, SEMA6D, GZMK, FABP6, RAD51AP1, TRIB3, NUP37, ITLN1, PDK4, SPON1, MFAP5, LRP8, UGT2B15, PCDH19, NEK2, ST6GALNAC6, JCHAIN, GZMA, NCOR2, CHGA, FIRRM, PDE6A, TCF4, CLEC2B, CCL20, SPIB, PSRC1, HAPLN1, GRAMD1A, CLMN, ACAT1, MALL, RANGAP1, DDIAS, ABCC1, MPEG1, CAD, ECT2, CCND1, PLXDC2, TRAF5, CD163L1, TMEM171, UTP14A, LIMCH1, NUFIP1, PLAAT2, MEP1A, GRB10, CMBL, CDKN2B, CWH43, PLAT, CFH, PRDX6, SPPL2A, LACTB2, YEATS4, SUV39H2, FCER1A, LGR5, AJUBA, SYNE1, RGS1, TAF1D, CCL2, ZRANB3, AGMAT, RNF43, SYNE3, RASSF4, CDHR2, HSD11B2, IFITM2, TSPAN7, SNTB1, RAB27A, NIT2, SHCBP1, PCDH7, CYLD, TNFSF15, ODC1, HLA-DPB1, AXDND1, IGSF3, SULT1A1, SLC4A4, CENPW, FOXP2, PADI2, STRADB, SOX9, CNNM2, SLC36A1, PDGFA, SKA3, DDX60, AQP3, GAS7, HPGDS, NHSL1, EFEMP1, NPY, CERK, CPVL, ENDOD1, TIMP3, FMO5, CCL24, MMP12, IARS1, SSBP2, LRRC19, SLC35E4, SGCE, PF4, RHOU, PTP4A1, PDLIM2, RARRES2, ANK3, WWTR1, CCL13, MSH2, CEP76, KIF20A, PSMG4, SQLE, ASCL2, KCNN4, EEF1E1, JAM3, NFE2L3, PDCD4, ANXA3, CD14, RGL1, INPP4B, GTF2IRD1, CP, NDNF, MAP1B, MCM5, TAGLN, HSD17B2, CYSLTR1, ALPI, VCAN, PNLIPRP2, SMC2, BRCA1, MAF, KAT2B, SLC11A2, ZNF367, GPT2, CNN1, GUCA2B, RUBCNL, APPL2, TBC1D9, HLA-DRA, NCAPG2, NCAPG, PRTFDC1, TTLL6, PLIN2, PRIM1, RBPMS, HOXA5, AP1S2, NRP1, SPNS2, IL1R2, SLC7A11, DARS1, SAMD5, GPX8, MORC4, AOC1, RORA, MMP28, MATN2, NT5DC2, PPP2R3A, CNNM4, EDN3, TMEM47, ITGA6, TCAIM, FANCG, DACH1, SLC22A23, PDE7B, SEC16B, EPHB3, MYL9, CDA, BCL2L11, RCN1, AOC3, MT1G, FTH1, HCLS1, AGTRAP, SYNPO, RMDN2, ENTPD5, KLK10, PBLD, DGAT2, CCDC80, FLVCR2, DESI1, C1orf115, AXIN2, GIMAP4, CENPE, SECTM1, H1-2, NICOL1, NTMT1, DNASE1L3, GPCPD1, RUNDC3B, ADH1B, KIF23, BMAL2, CAMK2N1, SPARC, CCDC68, CDC25C, CLIC5, GGTA1, DONSON, SMPDL3A, RPL22L1, TTC22, FPR3, SLITRK6, BHLHE41, SLC22A5, GNA11, PRR11, CLIC3, GPC4, ADORA2B, TMEM97, ANO6, TUSC3, FBLN1, CA9, VLDLR, SLC12A2, BACE2, PFDN4, CA7, FYB1, OLFM4, CLEC10A, MCM2, IL10RA, KPNA2, BIK, TESC, APOLD1, CTHRC1, SLC7A5, PRC1, BBLN, CLCN2, VSIG2, DDB2, GART, CYGB, TRIM7, PKM, PSAT1, GIMAP1, IL16, WDR12, GCLM, PPP1R3C, RNF183, HDAC9, ASCC3, FAM107A, CKAP2L, RAD54B, PLSCR4, PHLPP2, RAN, ZNF239, WIPF1, PKIB, C1QC, MTFR2, PLAAT4, MIS18A, EGLN3, MYLK, MXD1, SOSTDC1, TMEM158, ETS2, KCTD12, CPNE8, TEAD4, SLC13A2, MACIR, TRIP6, PLK4, FBXO22, SCNN1B, CCDC34, ZG16, MTFR1, EZH2, NME1, VIPR1, ITM2C, YAP1, ENPP2, ANKRD22, OLFML3, TSPAN3, WDR72, TRANK1, MGP, KIF15, GPR18, CD52, SETBP1, PLK1, SLC30A4, DUSP4, CPA3, CLIC6, NAGS, IGK, F13A1, ALOX5, NPM1, CEP78, MXRA5, S100A11, NKD1, PLCL2, ATAD2, LCN15, ME1, ACTG2, CDCA7, SUGCT, CYBRD1, ABI3BP, XDH, MYC, PMP22, CENPF, NR3C2, FOXO1, NLE1, SYNCRIP, UBE2S, QPCT, PLAAT3, TTK, DNAJC10, BUB1B, TIGAR, LRIG1, GTSE1, TAGAP, GLIPR2, CD48, NCAPH, MT1HL1, PTRH1, SSPN, TLCD3A, FAM169A, GPR34, TFCP2L1, IL33, NR5A2, SLC2A13, ANO5, MS4A4A, ADAM28, NPM3, MCM6, METTL8, NUDT1, LAMC2, P2RY1, GULP1, PDE3A, PDE5A, ITPR1, CDKN3, IGFBP2, SAMSN1, MTERF2, GALNT6, ATIC, CADM1, ITPKA, NAP1L1, MRPL4, SLC26A2, SMAD6, TGIF1, HOXD10, KIF4A, WFDC2, FBXO5, DIMT1, OIP5, TPH1, VSTM2A, C7, NAALADL1, TMEM45B, NBPF1, UTP4, MYO15B, CEACAM7, PLEKHB1, TMCC3, CXCL1, HLA-DPA1, DNAI4, CEP55, NEURL1B, TLCD2, POSTN, RGS2, MACC1, RACGAP1, CD74, HHIP, MIF, PLCB1, GCNT3, MELK, STAB1, RUNX1T1, CHEK1, ASPN, E2F8, MOB3B, SRI, PTN, FABP4, BEST2, BMP2, PALM2AKAP2, MYH11, MMP7, FKBP1B, WNT2B, PGM5, UGP2, TYMS, CXCL12, CCNA2, LPCAT1, DBF4, ALDH1B1, CCR2, DENND5B, MRC1, TIPIN, JAZF1, ZNRF3, PSMG1, CD8A, CLCA4, PCSK1, ADA2, SAMD9, KIF14, NOP16, C3, SLC29A1, SGO2, SMAD9, GALNT12, CENPS, CNKSR3, SLC6A6, CCNB1, DMBT1, GCNT2, INTS13, FGF9, LAMA1, RCC1, L1TD1, LGALS2, STYK1, SPINK4, GINS2, STAMBPL1, MT1X, VARS1, LRATD1, DCAF13, EXOSC3, SYNPO2, SHMT2, CITED2, FAIM, FRMD6, DHRS9, RASSF5, CCDC86, CDC25B, BTNL8, RPF2, FIGNL1, VIM, NANP, HLA-DMB, TIMP2, FRZB, COPG2, RLIG1, HIGD1A, ARL14, CCL28, CKS2, TSR1, TENT5C, GIMAP7, DUSP1, GCG, TRAP1, KYNU, AXL, EXO1, TOP2A, MS4A6A, HRCT1, REG1A, CEACAM1, MOCOS, KNSTRN, ZNF331, IFI6, CDC20, CBR3, GMDS, SERPINF1, ZSCAN18, IL27RA, GLTP, CDK6, WDR77, BEX4, DEFA6, UQCC2, A2M, GLMN, TNFRSF17, NQO1, FGL2, MMP1, ESCO2, BOK, FERMT1, PAICS, MYO5A, MCM4, C4BPB, MOGAT2, MCOLN2, LRRC49, TNFSF13B, S100A2, KLRB1, LY6G6D, MUC12, SERPINE2, RBMS3, ATP8B2, SLC46A3, OSBPL1A, ADGRG7, ETV4, CA1, ITGB3BP, PYY, ARHGAP15, SCGN, MFAP4, GTPBP4, PCLAF, CMSS1, CD1D, PIR, JPH1, GNG2, CA2, RAD51, HACD4, KIF18A, FOXF1, TRPM6, ITIH5, TBXAS1, CXCL14, VCAM1, KLF4, TMT1A, AURKA, CADPS, CLDN2, GTF3A, GXYLT2, RUVBL2, PIK3CG, RAB23, IFIT1, GPX3, FANCD2, STXBP6, PLAC8, POC1B, CXCL2, PREP, FBLN5, TNFRSF10B, AHCY, DDX31, PPM1H, TCF21, GREM1, SERPING1, PDLIM3, PLOD2, GPM6B, SI, RMND5A, SFTPA2, TMEM71, TMEM37, NETO2, CLMP, ACSS2, VSNL1, ADAMDEC1, AKR1B1, FDXR, TMEM65, COL3A1, APIP, CA4, SERPINA3, PAFAH1B3, EXOSC5, RRP15, PLA2G10, FCGRT, LIFR, CD53, THRB, ADCY9, SNRPD1, CA12, SYNM, SACK1D, NXPE4, EFNA1, SAPCD2, CRACD, MT1E, CASP1, GCSH, FZD3, CFB, NDE1, EDIL3, ISX, HOXB9, ZCCHC24, CCNB2, CD163, DEPDC1, BOP1, FAM8A1, THBS1, TRIM16, DDR2, PDCD2L, MEX3D, KIF11, NUDCD1, ENC1, B9D1, SLC5A1, KLF9, PRUNE2, DNAAF11, PDZK1IP1, SNAI2, RELL1, TSC22D3, CHI3L1, NEBL, PROS1, P2RY14, POLR1C, PDGFD, IRAG2, FXYD1, CENPK, RNASE1, CIBAR1, MND1, SULT1C2, SLAMF7, PLEK2, TMEM170A, APCDD1, GPSM2, SLCO4A1, CPNE5, FZD6, UGT2B28, MCM3, LEAP2, UBE2C, DUSP14, EFNA2, FANCI, PARM1, HOXD1, HAS3, SLC44A1, RRM2, CD37, PRKDC, RIPK2, ABCA5, FNBP1, SLC25A23, DES, CRYAB, POLE2, NOLC1, C1orf53, RCAN1, ASNS, NDC80, LSM5, CLDN1, RFTN1, ABCG2, CCNYL1, PGM2L1, ECM1, TPX2, PCCA, S100P, MET, HELLS, ANTXR1, TCN1, REG4, CASD1, HAUS6, IMPDH2, CLDN23, GPX2, MAD2L1, C11orf96, USP2, DKC1, SFRP1, SCUBE2, MXI1, SLC6A8, ALDH1L1, SATB2, MCM7, AQP8, PRKCB, C1S, AQP1, MRPS23, ASPM, TPSAB1, CD27, PPIL1, E2F5, PTPRR, C14orf132, JADE3, FEN1, SOWAHA, INSL5, DAPP1, EXOSC2, SP5, PPA1, F12, RCSD1, GCAT, SULT1A2, SLC31A2, BID, IL6R, SLC1A1, CFI, GPNMB, SAP30, CDK2, DPT, GNA15, METTL26, GNL3, ERO1A, TNS1, ANKRD40CL, SLC38A5, BIRC5, ID4, MT1M, IGF1, LAPTM5, MEF2C, CXCR4, FXYD5, PTPRG, MAOA, TYROBP, NUP155, NUSAP1, CHP2, C3orf85, SRPX, CENPH, BTNL3, FOXM1, ITGA4, RBM28, DHFR, TMEM140, DDX21, RHOF, RFC2, IFITM3, STIL, DMKN, TRIM29, IQGAP3, DDIT4, SYTL1, SERPINA1
Column: 41598_2023_50230_MOESM1_ESM.xlsx-Supplementary_Table_8-Unnamed_1
Caption: value of an adjusted p value < 0.05 and a |log2 fold change (L2FC)|> **1**  Supplementary Information

Paper: PMC10761719 (part 3 of 3)
